Gene lists read by software from the paper's tables and supplementary files (Rummagene). Names were converted to human gene symbols, whatever the organism studied; row order is not kept.

Genes (5): HLA-DPA1 NLGN1 HLA-DRB5 PECAM1 GAPDH
Column: fonc-11-683695.nxml--Gene
Caption: X-rays and cultured for an additional 24 h. As shown in Figure 8A and **Table 5**  The list of differentially expressed genesBOLA2BCARD14CHRNA3CSF2RAFAM26EFAM3BFLRT1FOXI3GAL3ST1GALNT9GPR146GTPBP6HIST2H3DHLA-DPA1HLA-DRB5INAFM1ITGADKBTBD8KLHL41LIMD2LOC105373310LOC105374811LOC389602LTAMILR1MXRA5NLGN1PECAM1PPP2R3BPTPRDPTPRNRHCESAA1SEC14L5SSTR5SULT1A3TBC1D3GUPK1AWBSCR28WDR93WFDC3WT1

Genes (39): H3C13 NLGN1 SULT1A3 TMEM270 FOXI3 ITGAD CSF2RA LIMD2 GAL3ST1 RHCE SAA1 HLA-DRB5 CARD14 PTPRN MILR1 FLRT1 KBTBD8 FAM3B WDR93 CALHM5 PTPRD SEC14L5 GTPBP6 PPP2R3B INAFM1 UPK1A WFDC3 LTA WT1 HLA-DPA1 BOLA2B SSTR5 KLHL41 CHRNA3 MXRA5 TBC1D3G GALNT9 GPR146 PECAM1
Column: fonc-11-683695.nxml--Gene_ID

Paper: PMC8494980
